Paper: PMC6343489
Gene lists read by software from the paper's tables and supplementary files (Rummagene). Names were converted to human gene symbols, whatever the organism studied; row order is not kept.

Column: v1.xml-Table_4-Nearby_gene_s
Genes (10): DPP10, GSDMA, GSDMB, IL18R1, IL2RB, IL33, PDE4D, PRNP, SMAD3, TLE4
